Source: Rummagene, which extracts columns of genes from supplementary tables. Genes are given as human symbols even where the study used another organism, and not in the table's order.

Genes (40): AKAP12, ALDH1A2, BCL6B, BIN1, CAVIN3, CNTNAP2, CXCL12, CXXC5, DEUP1, DKK1, DLK1, DSC3, EGR2, EPB41L3, FOXA2, FOXD3, GATA4, GREM1, GRIN2A, IRF8, IRX1, KL, MTSS1, NUAK1, PAX6, PCDH8, PRKCB, RASSF1, RUNX3, SALL4, SFRP1, SLC39A4, SLC5A8, SOX15, TBX5, THBD, TWIST2, UHRF2, WT1, ZIC1
Column: 42003_2021_2094_MOESM4_ESM.xlsx-Sheet1-Supplementary_Data_2_Tumor_Suppressor_Genes_with_core_promoter_hyperDMRs_in_both_EAC_and_GBM
Caption: suppressor genes (TSGs) by DNA methylation is a common mechanism of gene inactivation in cancer**2**  Supplementary Data 2

Genes (996): ABCG2, ABI2, ACHE, ACVR1C, ACY1, ADAMTS18, ADAMTS8, ADAMTS9, ADARB1, ADPRH, AFAP1L2, AGTR1, AHCYL1, AHR, AHRR, AIF1, AIM2, AIMP1, AIMP2, AIP, AJAP1, AKAP12, AKR1B1, ALDH1A2, ALOX15, ALOX15B, ALPL, AMER1, AMH, ANGPTL4, ANP32A, ANXA1, ANXA7, APAF1, APC, ARB2A, ARF1, ARG1, ARHGAP29, ARHGEF12, ARID1A, ARID2, ARL11, ARL6IP5, ARMC10, ARMC5, ASCL1, ASS1, ASXL1, ATF3, ATM, ATMIN, ATR, AXIN1, AXIN2, AZGP1, BANP, BAP1, BARD1, BASP1, BATF2, BAX, BBC3, BCL10, BCL2L11, BCL6B, BCORL1, BCR, BECN1, BEX2, BHLHE40, BHLHE41, BICRA, BIK, BIN1, BLCAP, BLID, BLM, BLNK, BMAL1, BMF, BMP10, BMP2, BMP4, BMPR1A, BMPR2, BNIP3L, BRCA1, BRCA2, BRD7, BRF1, BRINP1, BRMS1, BRSK1, BTG2, BTG3, BTG4, BTK, CABLES1, CADM1, CADM2, CADM3, CADM4, CAMK2N1, CAMTA1, CAPG, CASP2, CASP5, CASP8, CAT, CAV1, CAVIN3, CBFA2T3, CBL, CBX5, CCAR1, CCAR2, CCDC136, CCDC154, CCN2, CCN6, CCNC, CCNDBP1, CD4, CD44, CD82, CDC73, CDCP1, CDH1, CDH11, CDH13, CDH17, CDH4, CDH5, CDK2, CDK2AP1, CDK6, CDKN1A, CDKN1B, CDKN1C, CDKN2A, CDKN2B, CDKN2C, CDO1, CDX2, CEACAM1, CEBPA, CEBPD, CFTR, CHD1, CHD5, CHEK1, CHEK2, CHFR, CHST10, CHUK, CIC, CITED2, CIZ1, CLDN1, CLDN23, CLU, CMTM3, CMTM5, CNDP2, CNN1, CNOT3, COP1, COPS2, CPNE7, CREB3L1, CREBBP, CREM, CRIPTO, CRNN, CSF2, CSMD1, CSNK1A1, CSRNP1, CST5, CST6, CTCF, CTCFL, CTDSPL, CTNNBIP1, CTNND1, CUL1, CUL2, CUL5, CUX1, CXCL10, CXCL12, CXCL14, CXCR2, CXXC4, CXXC5, CYB561D2, CYB5A, CYB5R2, CYGB, CYLD, DAB2, DAB2IP, DACH1, DACT1, DAPK1, DAPK2, DAPK3, DCC, DCDC2, DCLRE1A, DCN, DCUN1D3, DDB2, DDR2, DDX3X, DEFB1, DENND2B, DENND2D, DEUP1, DFFA, DIABLO, DICER1, DIDO1, DIRAS1, DIRAS3, DKK1, DKK3, DLC1, DLEC1, DLG1, DLK1, DMBT1, DMD, DMTF1, DNAI7, DND1, DNMT1, DNMT3A, DNMT3B, DOK1, DOK2, DOK3, DPH1, DPP4, DSC3, DSP, DUSP1, DUSP22, DUSP26, DUSP5, DUSP6, DUSP9, E2F1, E2F2, E2F3, EAF1, EAF2, EBF3, ECRG4, ECT2, EDA2R, EDNRB, EED, EEF1A1, EEF1E1, EGLN1, EGLN3, EGR1, EGR2, EHD3, EHF, EI24, EIF3F, ELOA, EMP1, EMP2, EPAS1, EPB41, EPB41L3, EPHA1, EPHA2, EPHA3, EPHB2, EPHB3, EPHB4, EPHB6, ERBB4, ERF, ERRFI1, ESR1, ESR2, ESRP1, ESRRB, ETS2, ETV6, EXT1, EXT2, EXTL1, EXTL2, EXTL3, EYA4, EZH1, EZH2, FABP3, FADD, FANCG, FAS, FAT1, FAT4, FBLN1, FBP1, FBXL13, FBXO25, FBXO31, FBXO32, FBXW7, FH, FHIT, FHL1, FLCN, FLT3, FOXA1, FOXA2, FOXC1, FOXD3, FOXL2, FOXO1, FOXO3, FOXO4, FOXO6, FOXP1, FOXP3, FRK, FRS3, FSTL1, FUS, FXN, FYRD1, FZR1, G0S2, GABARAP, GADD45A, GADD45B, GADD45G, GADD45GIP1, GALR1, GAS1, GATA4, GATA5, GBP1, GGNBP2, GJA1, GJB2, GKN1, GKN2, GLI1, GLIPR1, GLS2, GNMT, GORAB, GPC3, GPC5, GPRC5A, GPX3, GREM1, GRIN2A, GSK3B, GSN, GSTP1, GSTT1, GTPBP4, GUCY2C, H2AX, HACD4, HACE1, HBP1, HCAR2, HDAC1, HDAC3, HECA, HEPACAM, HIC1, HIF1A, HINT1, HIPK2, HIRA, HIVEP1, HIVEP3, HLTF, HNF4A, HOMER2, HOPX, HOXB13, HPGD, HRG, HSP90B1, HSPB7, HSPD1, HTATIP2, HTRA1, HTRA2, HTRA3, ID4, IDH1, IER3, IFI16, IFT88, IGF1, IGF2R, IGFALS, IGFBP3, IGFBP4, IGFBP5, IGFBP7, IGFBPL1, IKZF1, IKZF2, IKZF3, IL17A, IL17RD, IL24, ILK, ING1, ING2, ING3, ING4, ING5, INPP4B, INTS6, IQGAP2, IRAG1, IRAG2, IRF1, IRF3, IRF4, IRF5, IRF8, IRX1, ISG15, ITGA5, ITGA7, ITGAV, ITGB1, ITGB3, JDP2, JUP, KANK1, KAT5, KCNRG, KDM3A, KDM3B, KDM5A, KDM6A, KDM8, KIF1B, KIF7, KISS1, KL, KLF10, KLF4, KLF5, KLF6, KLK10, KLK6, KMT2C, KRIT1, KRT19, L3MBTL4, LAT2, LATS1, LATS2, LEFTY1, LEFTY2, LGALS7, LHX4, LHX6, LIFR, LIMA1, LIMD1, LIN9, LITAF, LLGL1, LMNTD1, LOX, LRIG1, LRIG3, LRP1B, LRRC3B, LRRC4, LSAMP, LTF, LXN, LZTS1, MAD1L1, MADD, MAL, MAP2K4, MAP3K4, MAP3K8, MAP4K1, MAPK10, MAPK9, MARCKS, MARVELD1, MAT2A, MAX, MBD4, MCC, MCM9, MCPH1, MDC1, MEN1, MFSD2A, MIA, MIA2, MINDY3, MLH1, MLH3, MME, MNT, MOB1A, MOB1B, MSH2, MSMB, MST1, MST1R, MT1F, MT1G, MT1M, MT2A, MTAP, MTSS1, MTUS1, MUS81, MXI1, MYBBP1A, MYH9, MYO18B, MYO1A, MZB1, NBN, NCOA4, NCOA5, NDN, NDRG1, NDRG2, NDRG4, NDST4, NEDD4, NEDD4L, NEURL1, NF1, NF2, NFATC2, NFKB1, NGFR, NHERF1, NINJ1, NIT2, NKX2-8, NKX3-1, NME1, NOL7, NOP53, NOTCH1, NOTCH2, NOTCH3, NPAS2, NPM1, NPRL2, NR0B2, NR1I2, NR2C2, NR4A1, NR4A3, NRBP1, NRCAM, NRF1, NRSN2, NSD3, NTRK3, NUAK1, NUMB, NUP98, NUPR1, OLFM4, ONECUT1, OPCML, OSCP1, OSGIN1, PACRG, PAEP, PAFAH1B1, PAIP2, PALB2, PANO1, PANX2, PARK7, PARP1, PAWR, PAX4, PAX5, PAX6, PBRM1, PCDH10, PCDH17, PCDH8, PCDH9, PCDHGC3, PCGF2, PDCD4, PDCD5, PDGFRL, PDLIM4, PDS5B, PDSS2, PDX1, PEA15, PEBP1, PEG3, PER2, PF4, PFN1, PGR, PGRMC2, PHACTR4, PHB1, PHC3, PHF6, PHLDA2, PHLDA3, PHLPP1, PHLPP2, PHOX2A, PIAS1, PIN1, PINX1, PIWIL2, PKD1, PKNOX1, PLA2G2A, PLA2G7, PLA2R1, PLAAT2, PLAAT3, PLAAT4, PLAGL1, PLCB3, PLCD1, PLCE1, PLD1, PLEKHO1, PLK1, PLK2, PLK5, PLXNC1, PML, PNN, POU2F3, POU6F2, PPARA, PPARG, PPM1A, PPM1L, PPP1CA, PPP1R1B, PPP2CA, PPP2CB, PPP2R1B, PPP2R2C, PPP2R5C, PPP3CC, PRDM1, PRDM11, PRDM2, PRDM4, PRDM5, PRICKLE1, PRKAA1, PRKAA2, PRKAR1A, PRKCB, PRKCD, PRKCE, PRKN, PRODH, PROX1, PRR5, PTCH1, PTCH2, PTEN, PTGDR, PTPA, PTPN1, PTPN11, PTPN12, PTPN13, PTPN2, PTPN23, PTPN6, PTPRC, PTPRD, PTPRJ, PTPRK, PTPRT, PYCARD, PYHIN1, RAB25, RAB7A, RACK1, RAD23B, RAD51C, RANBP9, RAP1A, RAP1GAP, RARB, RASAL1, RASAL2, RASL10A, RASL10B, RASL11A, RASSF1, RASSF10, RASSF2, RASSF3, RASSF4, RASSF5, RASSF8, RB1, RB1CC1, RBBP7, RBBP8, RBL1, RBL2, RBM14, RBM38, RBM4, RBM5, RBM6, RBMS3, RBMX, RBP1, RCHY1, RECK, RHOA, RHOB, RHOBTB2, RIGI, RINT1, RITA1, RND3, RNF111, RNF144A, RNF180, RNF8, RNH1, ROBO1, ROR2, RPA1, RPL10, RPL11, RPL5, RPRM, RPS6KA2, RPS6KA6, RTN4, RTN4IP1, RUNX1, RUNX2, RUNX3, S100A11, S100A2, SAA1, SAFB, SAFB2, SALL2, SALL4, SAMD9L, SASH1, SCGB3A1, SCRIB, SCUBE2, SCYL1, SDHA, SDHB, SDHD, SEC14L2, SELENBP1, SEMA3B, SEMA3F, SEPTIN4, SERPINB5, SERPINI2, SETD2, SFN, SFRP1, SFRP2, SFRP4, SFRP5, SGMS1, SH2B3, SH3GLB1, SHISA3, SHPRH, SHQ1, SIAH1, SIK1, SIRT1, SIRT2, SIRT3, SIRT4, SIRT6, SKIL, SKP2, SLC39A1, SLC39A4, SLC5A8, SLIT2, SLX4, SMAD2, SMAD4, SMARCA2, SMARCA4, SMARCB1, SMARCC1, SMCHD1, SMYD4, SOCS1, SOCS3, SOD2, SOX1, SOX11, SOX15, SOX7, SP100, SPARC, SPARCL1, SPI1, SPINK7, SPINT2, SPOP, SPRY2, SPRY4, SPTBN1, SRGAP3, SRPX, SSBP2, ST13, ST7, STARD13, STAT1, STAT3, STAT5A, STK10, STK11, STRADA, STUB1, SUFU, SUZ12, SYK, SYNM, SYNPO2, SYT13, TAGLN, TANK, TAT, TBL2, TBX5, TCEAL7, TCF3, TCF4, TCF7L2, TCHP, TES, TET2, TFAP2A, TFPI2, TGFB1, TGFBI, TGFBR2, TGFBR3, TGM3, THBD, THBS1, THRA, THRB, THSD1, THY1, TIMP3, TIPE2, TMEFF1, TMEFF2, TMEM127, TMPRSS11A, TMPRSS6, TNFAIP3, TNFRSF10A, TNFRSF10B, TNFRSF12A, TNFRSF18, TNFSF12, TNFSF9, TNK1, TOM1L2, TOPORS, TP53, TP53BP1, TP53BP2, TP53INP1, TP63, TP73, TPTE2, TREX2, TRIM13, TRIM15, TRIM24, TRIM3, TRIM31, TRIM32, TRIM35, TRIM62, TRIT1, TSC1, TSC2, TSC22D1, TSG101, TSLP, TSPAN13, TSPAN32, TSSC4, TTC4, TTF1, TUSC1, TUSC2, TWIST2, TXNIP, UBE2QL1, UBE4B, UBIAD1, UCHL1, UFL1, UHRF2, UIMC1, UNC5A, UNC5B, UNC5C, UNC5D, USP12, USP33, UVRAG, VDR, VEGFA, VEZT, VHL, VIL1, VIM, VPS53, VSNL1, VWA5A, WDR11, WDR48, WFDC1, WIF1, WNK2, WNT11, WNT5A, WNT7A, WT1, WWOX, XAF1, XPO5, XRCC5, YAP1, YPEL3, ZBTB16, ZBTB18, ZBTB4, ZBTB48, ZBTB7C, ZC3H10, ZDHHC2, ZFHX3, ZFP36, ZFP36L2, ZFP82, ZHX2, ZIC1, ZMYND10, ZMYND11, ZNF185, ZNF292, ZNF366, ZNF382, ZNF668, ZYX
Column: 42003_2021_2094_MOESM5_ESM.xlsx-TSG_EAC_hyperDMR_Overlaps-TSGs_Full_List
Caption: examined distal DMRs near TSGs. Hypermethylation in promoters and/or active enhancers was found in **3**  Supplementary Data 3

Genes (7): CREB5, HCAR2, KDM8, NEURL1, PLK5, RITA1, ZBTB18
Column: 42003_2021_2094_MOESM5_ESM.xlsx-TSG_EAC_hyperDMR_Overlaps-Substituted_Aliases
Caption: examined distal DMRs near TSGs. Hypermethylation in promoters and/or active enhancers was found in **3**  Supplementary Data 3

Genes (297): ADAMTS8, AGTR1, AHRR, AJAP1, AKAP12, ALDH1A2, ALOX15B, APAF1, ARF1, ARG1, ASCL1, ASS1, AXIN2, BANP, BAP1, BASP1, BCL2L11, BCL6B, BCR, BICRA, BIN1, BMP4, BMPR1A, BNIP3L, BRF1, BTG2, BTG4, CADM2, CADM3, CADM4, CAMK2N1, CAMTA1, CAVIN3, CCN6, CD44, CD82, CDCP1, CDH11, CDH13, CDH17, CDH4, CDH5, CDKN1C, CDKN2A, CDO1, CDX2, CFTR, CHFR, CHUK, CLDN23, CMTM3, CNDP2, CREB3L1, CREB5, CSMD1, CUX1, CXCL12, CXCL14, CXXC5, CYLD, DAB2IP, DACH1, DAPK2, DCC, DDR2, DENND2B, DEUP1, DICER1, DIDO1, DKK1, DKK3, DLC1, DLG1, DLK1, DMD, DND1, DNMT3A, DOK1, DPP4, DSC3, DUSP1, EBF3, EDA2R, EDNRB, EED, EGR1, EGR2, EPAS1, EPB41L3, EPHA2, EPHA3, EPHB3, EPHB4, ERRFI1, ETS2, EXT1, EXTL3, EYA4, FAT1, FAT4, FBLN1, FBXO31, FOXA2, FOXC1, FOXD3, FOXO1, FOXO3, FOXP1, FZR1, GADD45A, GADD45B, GALR1, GAS1, GATA4, GPC5, GREM1, GRIN2A, GSN, GTPBP4, HCAR2, HIC1, HIPK2, HIVEP3, HOPX, HSPB7, HTATIP2, HTRA1, HTRA3, IGF1, IGFBP4, IGFBP5, IGFBP7, ING2, IRF4, IRF8, IRX1, ITGA5, JDP2, KANK1, KDM8, KL, KLF10, KLF4, KLF6, LEFTY2, LHX6, LITAF, LLGL1, LRIG1, LRRC4, LSAMP, MAD1L1, MAL, MAP3K4, MAPK10, MCC, MCPH1, MLH1, MME, MNT, MT1F, MTAP, MTSS1, MYBBP1A, MYH9, MYO18B, NDRG1, NEURL1, NFATC2, NFKB1, NINJ1, NTRK3, NUAK1, ONECUT1, OPCML, PARP1, PAX5, PAX6, PCDH10, PCDH17, PCDH8, PCDH9, PCGF2, PDGFRL, PEBP1, PEG3, PHLDA3, PHOX2A, PLA2G2A, PLCB3, PLCD1, PLEKHO1, PLK5, POU2F3, PPM1A, PPP1R1B, PPP2R1B, PPP2R2C, PRDM1, PRDM11, PRDM2, PRDM5, PRICKLE1, PRKAR1A, PRKCB, PRKCE, PRR5, PTCH1, PTEN, PTGDR, PTPA, PTPN1, PTPN2, PTPRT, RAD23B, RAP1GAP, RASAL1, RASL10A, RASSF1, RASSF10, RBM38, RHOB, RHOBTB2, RITA1, RNH1, ROBO1, ROR2, RPRM, RPS6KA2, RPS6KA6, RUNX1, RUNX2, RUNX3, SALL4, SASH1, SEC14L2, SERPINB5, SFRP1, SFRP2, SFRP5, SHQ1, SIK1, SLC39A4, SLC5A8, SMARCA2, SMARCA4, SMARCB1, SOCS1, SOCS3, SOX1, SOX11, SOX15, SOX7, SPARC, SPARCL1, SPTBN1, STARD13, STAT5A, STK11, TAGLN, TBX5, TCF4, TFAP2A, TGFBR2, TGFBR3, TGM3, THBD, THY1, TMEFF2, TNFSF9, TNK1, TP53BP2, TP73, TRIM62, TSC22D1, TSLP, TSSC4, TWIST2, UBIAD1, UHRF2, UNC5D, VEGFA, WFDC1, WNK2, WNT11, WNT5A, WNT7A, WT1, WWOX, ZBTB16, ZBTB18, ZBTB4, ZBTB7C, ZFHX3, ZFP36L2, ZHX2, ZIC1
Column: 42003_2021_2094_MOESM5_ESM.xlsx-TSG_EAC_hyperDMR_Overlaps-List_of_TSGs_with_EAC_hyperDMR_in_either_Promoter_and_or_Active_Enhancer_Aliases_Substituted_when_Needed
Caption: examined distal DMRs near TSGs. Hypermethylation in promoters and/or active enhancers was found in **3**  Supplementary Data 3

Genes (1016): ABCG2, ABI2, ACHE, ACVR1C, ACY1, ADAMTS18, ADAMTS8, ADAMTS9, ADARB1, ADPRH, AFAP1L2, AGTR1, AHCYL1, AHNAK, AHR, AHRR, AIF1, AIM2, AIMP1, AIMP2, AIP, AJAP1, AKAP12, AKR1B1, ALDH1A2, ALOX15, ALOX15B, ALPL, AMER1, AMH, ANAPC1, ANGPTL4, ANP32A, ANXA1, ANXA7, APAF1, APC, ARB2A, ARF1, ARG1, ARHGAP29, ARHGEF12, ARID1A, ARID2, ARL11, ARL6IP5, ARMC10, ARMC5, ASCL1, ASS1, ASXL1, ATF3, ATM, ATMIN, ATR, AXIN1, AXIN2, AZGP1, BANP, BAP1, BARD1, BASP1, BATF2, BAX, BBC3, BCL10, BCL2L11, BCL6B, BCORL1, BCR, BECN1, BEX2, BHLHE40, BHLHE41, BICRA, BIK, BIN1, BLCAP, BLID, BLM, BLNK, BMAL1, BMF, BMP10, BMP2, BMP4, BMPR1A, BMPR2, BNIP3L, BRCA1, BRCA2, BRD7, BRF1, BRINP1, BRMS1, BRSK1, BTG2, BTG3, BTG4, BTK, CABLES1, CACNA2D3, CADM1, CADM2, CADM3, CADM4, CAMK2N1, CAMTA1, CAPG, CASP2, CASP5, CASP8, CAT, CAV1, CAVIN3, CBFA2T3, CBL, CBX5, CCAR1, CCAR2, CCDC136, CCDC154, CCN2, CCN6, CCNC, CCNDBP1, CD4, CD44, CD82, CDC73, CDCP1, CDH1, CDH11, CDH13, CDH17, CDH4, CDH5, CDK2, CDK2AP1, CDK6, CDKN1A, CDKN1B, CDKN1C, CDKN2A, CDKN2B, CDKN2C, CDO1, CDX2, CEACAM1, CEBPA, CEBPD, CFTR, CHD1, CHD5, CHEK1, CHEK2, CHFR, CHST10, CHUK, CIC, CITED2, CIZ1, CLDN1, CLDN23, CLU, CMTM3, CMTM5, CNDP2, CNN1, CNOT3, CNTNAP2, COP1, COPS2, CPNE7, CREB3L1, CREB5, CREBBP, CREM, CRIPTO, CRNN, CSF2, CSMD1, CSNK1A1, CSRNP1, CST5, CST6, CTCF, CTCFL, CTDSPL, CTNNA2, CTNNA3, CTNNBIP1, CTNND1, CUL1, CUL2, CUL5, CUX1, CXCL10, CXCL12, CXCL14, CXCR2, CXXC4, CXXC5, CYB561D2, CYB5A, CYB5R2, CYGB, CYLD, DAB2, DAB2IP, DACH1, DACT1, DAPK1, DAPK2, DAPK3, DCC, DCDC2, DCLRE1A, DCN, DCUN1D3, DDB2, DDR2, DDX3X, DEFB1, DENND2B, DENND2D, DEUP1, DFFA, DIABLO, DICER1, DIDO1, DIRAS1, DIRAS3, DKK1, DKK3, DLC1, DLEC1, DLG1, DLK1, DMBT1, DMD, DMTF1, DNAI7, DNAJA3, DNAJB1, DNAJB4, DNAJC11, DND1, DNMT1, DNMT3A, DNMT3B, DOK1, DOK2, DOK3, DPH1, DPP4, DSC3, DSP, DUSP1, DUSP22, DUSP26, DUSP5, DUSP6, DUSP9, E2F1, E2F2, E2F3, EAF1, EAF2, EBF3, ECRG4, ECT2, EDA2R, EDNRB, EED, EEF1A1, EEF1E1, EFNA5, EGLN1, EGLN3, EGR1, EGR2, EHD3, EHF, EI24, EIF3F, ELOA, EMP1, EMP2, EPAS1, EPB41, EPB41L3, EPHA1, EPHA2, EPHA3, EPHB2, EPHB3, EPHB4, EPHB6, ERBB4, ERF, ERRFI1, ESR1, ESR2, ESRP1, ESRRB, ETS2, ETV6, EXT1, EXT2, EXTL1, EXTL2, EXTL3, EYA4, EZH1, EZH2, FABP3, FADD, FANCG, FAS, FAT1, FAT4, FBLN1, FBP1, FBXL13, FBXO25, FBXO31, FBXO32, FBXW7, FH, FHIT, FHL1, FLCN, FLNA, FLT3, FOXA1, FOXA2, FOXC1, FOXD3, FOXL2, FOXO1, FOXO3, FOXO4, FOXO6, FOXP1, FOXP3, FRK, FRS3, FSTL1, FUS, FXN, FYRD1, FZR1, G0S2, GABARAP, GADD45A, GADD45B, GADD45G, GADD45GIP1, GALR1, GANAB, GAS1, GATA4, GATA5, GBP1, GGNBP2, GJA1, GJB2, GKN1, GKN2, GLI1, GLIPR1, GLS2, GNAT1, GNMT, GORAB, GPC3, GPC5, GPRC5A, GPX3, GREM1, GRIN2A, GSDME, GSK3B, GSN, GSTP1, GSTT1, GTPBP4, GUCY2C, H2AX, HACD4, HACE1, HBP1, HCAR2, HDAC1, HDAC3, HECA, HEPACAM, HIC1, HIF1A, HINT1, HIPK2, HIRA, HIVEP1, HIVEP3, HLTF, HNF4A, HOMER2, HOPX, HOXB13, HPGD, HRG, HSP90B1, HSPB7, HSPD1, HTATIP2, HTRA1, HTRA2, HTRA3, ID4, IDH1, IER3, IFI16, IFT88, IGF1, IGF2R, IGFALS, IGFBP3, IGFBP4, IGFBP5, IGFBP7, IGFBPL1, IKZF1, IKZF2, IKZF3, IL17A, IL17RD, IL24, ILK, ING1, ING2, ING3, ING4, ING5, INPP4B, INTS6, IQGAP2, IRAG1, IRAG2, IRF1, IRF3, IRF4, IRF5, IRF8, IRX1, ISG15, ITGA5, ITGA7, ITGAV, ITGB1, ITGB3, JDP2, JUP, KANK1, KAT5, KCNRG, KDM3A, KDM3B, KDM5A, KDM6A, KDM8, KIF1B, KIF7, KISS1, KL, KLF10, KLF4, KLF5, KLF6, KLK10, KLK6, KMT2C, KRIT1, KRT19, L3MBTL4, LAT2, LATS1, LATS2, LEFTY1, LEFTY2, LGALS7, LHX4, LHX6, LIFR, LIMA1, LIMD1, LIN9, LITAF, LLGL1, LMNTD1, LOX, LRIG1, LRIG3, LRP1B, LRRC3B, LRRC4, LSAMP, LTF, LXN, LZTS1, MAD1L1, MADD, MAL, MAP2K4, MAP3K4, MAP3K8, MAP4K1, MAPK10, MAPK9, MARCKS, MARVELD1, MAT2A, MAX, MBD4, MCC, MCM9, MCPH1, MDC1, MEN1, MFSD2A, MIA, MIA2, MINDY3, MLH1, MLH3, MME, MNT, MOB1A, MOB1B, MSH2, MSMB, MST1, MST1R, MT1F, MT1G, MT1M, MT2A, MTAP, MTSS1, MTUS1, MUS81, MXI1, MYBBP1A, MYH9, MYO18B, MYO1A, MZB1, NAPEPLD, NBN, NCOA4, NCOA5, NDN, NDRG1, NDRG2, NDRG4, NDST4, NEDD4, NEDD4L, NEURL1, NF1, NF2, NFATC2, NFKB1, NGFR, NHERF1, NINJ1, NIT2, NKX2-8, NKX3-1, NME1, NNAT, NOL7, NOP53, NOTCH1, NOTCH2, NOTCH3, NPAS2, NPM1, NPRL2, NR0B2, NR1I2, NR2C2, NR4A1, NR4A3, NRBP1, NRCAM, NRF1, NRSN2, NSD3, NTRK3, NUAK1, NUMB, NUP98, NUPR1, OLFM4, ONECUT1, OPCML, OSCP1, OSGIN1, PACRG, PAEP, PAFAH1B1, PAIP2, PALB2, PANO1, PANX2, PARK7, PARP1, PAWR, PAX4, PAX5, PAX6, PBRM1, PCDH10, PCDH17, PCDH8, PCDH9, PCDHGC3, PCGF2, PDCD4, PDCD5, PDGFRL, PDLIM4, PDS5B, PDSS2, PDX1, PEA15, PEBP1, PEG3, PER2, PF4, PFN1, PGR, PGRMC2, PHACTR4, PHB1, PHC3, PHF6, PHLDA2, PHLDA3, PHLPP1, PHLPP2, PHOX2A, PIAS1, PIN1, PINX1, PIWIL2, PKD1, PKNOX1, PLA2G2A, PLA2G7, PLA2R1, PLAAT2, PLAAT3, PLAAT4, PLAGL1, PLCB3, PLCD1, PLCE1, PLD1, PLEKHO1, PLK1, PLK2, PLK5, PLXNC1, PML, PNN, POU2F3, POU6F2, PPARA, PPARG, PPM1A, PPM1L, PPP1CA, PPP1R1B, PPP2CA, PPP2CB, PPP2R1B, PPP2R2C, PPP2R5C, PPP3CC, PRDM1, PRDM11, PRDM2, PRDM4, PRDM5, PRICKLE1, PRKAA1, PRKAA2, PRKAR1A, PRKCB, PRKCD, PRKCE, PRKN, PRODH, PROX1, PRR5, PTCH1, PTCH2, PTEN, PTGDR, PTPA, PTPN1, PTPN11, PTPN12, PTPN13, PTPN2, PTPN23, PTPN6, PTPRC, PTPRD, PTPRJ, PTPRK, PTPRT, PYCARD, PYHIN1, RAB25, RAB7A, RACK1, RAD23B, RAD51C, RANBP9, RAP1A, RAP1GAP, RARB, RASAL1, RASAL2, RASL10A, RASL10B, RASL11A, RASSF1, RASSF10, RASSF2, RASSF3, RASSF4, RASSF5, RASSF8, RB1, RB1CC1, RBBP7, RBBP8, RBL1, RBL2, RBM14, RBM38, RBM4, RBM5, RBM6, RBMS3, RBMX, RBP1, RCHY1, RECK, RHOA, RHOB, RHOBTB2, RIGI, RINT1, RITA1, RNASEL, RNASET2, RND3, RNF111, RNF144A, RNF180, RNF8, RNH1, ROBO1, ROR2, RPA1, RPL10, RPL11, RPL5, RPRM, RPS6KA2, RPS6KA6, RTN4, RTN4IP1, RUNX1, RUNX2, RUNX3, S100A11, S100A2, SAA1, SAFB, SAFB2, SALL2, SALL4, SAMD9L, SASH1, SCGB3A1, SCRIB, SCUBE2, SCYL1, SDHA, SDHB, SDHD, SEC14L2, SELENBP1, SEMA3B, SEMA3F, SEPTIN4, SERPINB5, SERPINI2, SETD2, SFN, SFRP1, SFRP2, SFRP4, SFRP5, SGMS1, SH2B3, SH3GLB1, SHISA3, SHPRH, SHQ1, SIAH1, SIK1, SIRT1, SIRT2, SIRT3, SIRT4, SIRT6, SKIL, SKP2, SLC39A1, SLC39A4, SLC5A8, SLIT2, SLX4, SMAD2, SMAD4, SMARCA2, SMARCA4, SMARCB1, SMARCC1, SMCHD1, SMYD4, SOCS1, SOCS3, SOD2, SOX1, SOX11, SOX15, SOX7, SP100, SPARC, SPARCL1, SPI1, SPINK7, SPINT2, SPOP, SPRY2, SPRY4, SPTBN1, SRGAP3, SRPX, SSBP2, ST13, ST7, STARD13, STAT1, STAT3, STAT5A, STK10, STK11, STRADA, STUB1, SUFU, SUZ12, SYK, SYNM, SYNPO2, SYT13, TAGLN, TANK, TAT, TBL2, TBX5, TCEAL7, TCF3, TCF4, TCF7L2, TCHP, TES, TET2, TFAP2A, TFPI2, TGFB1, TGFBI, TGFBR2, TGFBR3, TGM3, THBD, THBS1, THRA, THRB, THSD1, THY1, TIMP3, TIPE2, TMEFF1, TMEFF2, TMEM127, TMPRSS11A, TMPRSS6, TNFAIP3, TNFRSF10A, TNFRSF10B, TNFRSF12A, TNFRSF18, TNFSF12, TNFSF9, TNK1, TOM1L2, TOPORS, TP53, TP53BP1, TP53BP2, TP53INP1, TP63, TP73, TPTE2, TREX2, TRIM13, TRIM15, TRIM24, TRIM3, TRIM31, TRIM32, TRIM35, TRIM62, TRIT1, TSC1, TSC2, TSC22D1, TSG101, TSLP, TSPAN13, TSPAN32, TSSC4, TTC4, TTF1, TUSC1, TUSC2, TWIST2, TXNIP, UBE2QL1, UBE4B, UBIAD1, UCHL1, UFL1, UHRF2, UIMC1, UNC5A, UNC5B, UNC5C, UNC5D, USP12, USP33, UVRAG, VDR, VEGFA, VEZT, VHL, VIL1, VIM, VPS53, VSNL1, VWA5A, WDR11, WDR48, WFDC1, WIF1, WNK2, WNT11, WNT5A, WNT7A, WT1, WWOX, XAF1, XPO5, XRCC5, YAP1, YPEL3, ZBTB16, ZBTB18, ZBTB4, ZBTB48, ZBTB7C, ZC3H10, ZDHHC2, ZFHX3, ZFP36, ZFP36L2, ZFP82, ZHX2, ZIC1, ZMYND10, ZMYND11, ZNF185, ZNF292, ZNF366, ZNF382, ZNF668, ZYX
Column: 42003_2021_2094_MOESM5_ESM.xlsx-TSG_GBM_hyperDMR_Overlaps-TSGs_Full_List
Caption: examined distal DMRs near TSGs. Hypermethylation in promoters and/or active enhancers was found in **3**  Supplementary Data 3

Genes (224): ADARB1, AHRR, AIMP1, AJAP1, AKAP12, ALDH1A2, ALPL, ARF1, ARL11, ASXL1, ATF3, AXIN2, BASP1, BBC3, BCL2L11, BCL6B, BCR, BHLHE41, BICRA, BIN1, BNIP3L, BRF1, BRINP1, CABLES1, CAMK2N1, CASP2, CAV1, CAVIN3, CCN2, CDCP1, CDH17, CDKN1C, CHST10, CHUK, CIZ1, CLDN23, CNDP2, CNTNAP2, CREB5, CREBBP, CREM, CSMD1, CTNNA2, CTNNBIP1, CUL1, CUX1, CXCL12, CXXC5, CYB5A, CYB5R2, DAB2IP, DCDC2, DEUP1, DIABLO, DICER1, DIDO1, DIRAS1, DKK1, DLC1, DLEC1, DLK1, DNMT3A, DSC3, DSP, DUSP1, DUSP22, E2F1, EBF3, ECRG4, EGLN3, EGR2, EHD3, EPB41L3, EPHA3, FHIT, FLCN, FLT3, FOXA1, FOXA2, FOXC1, FOXD3, FOXO3, FOXO6, FZR1, GADD45B, GALR1, GATA4, GLS2, GREM1, GRIN2A, GSDME, GSN, HCAR2, HLTF, HOMER2, HTATIP2, IER3, IGFBP3, IGFBP7, IGFBPL1, IKZF1, ING5, IRF8, IRX1, JDP2, KANK1, KIF1B, KL, KLF4, KLF6, LATS2, LRRC4, MAD1L1, MAL, MAPK10, MAPK9, MLH1, MNT, MTSS1, MYBBP1A, MYH9, NCOA5, NDRG1, NEDD4L, NHERF1, NIT2, NTRK3, NUAK1, ONECUT1, OPCML, OSGIN1, PACRG, PAWR, PAX6, PCDH8, PCDH9, PEBP1, PGR, PHLDA3, PLXNC1, PPARG, PPP2CB, PPP2R2C, PPP2R5C, PRDM1, PRDM2, PRICKLE1, PRKAA2, PRKCB, PRKCE, PTCH1, PTCH2, PTPN2, PTPRK, RAP1GAP, RASL10A, RASSF1, RASSF10, RASSF5, RB1, RBM38, RECK, RNH1, ROR2, RPA1, RPS6KA2, RTN4, RUNX1, RUNX2, RUNX3, SAFB, SALL2, SALL4, SASH1, SFRP1, SGMS1, SIAH1, SLC39A4, SLC5A8, SMARCA2, SMARCA4, SMARCC1, SOCS3, SOX1, SOX15, SOX7, SPINT2, SPTBN1, STK11, SYK, SYNM, TBL2, TBX5, TES, TFAP2A, THBD, TIMP3, TMEFF1, TNFRSF10A, TNFSF12, TNFSF9, TP53BP2, TRIM31, TRIM32, TSC1, TSC2, TSC22D1, TWIST2, UBIAD1, UHRF2, UIMC1, UNC5A, VHL, WFDC1, WNK2, WNT7A, WT1, ZBTB16, ZBTB18, ZBTB4, ZBTB48, ZFHX3, ZIC1, ZMYND11
Column: 42003_2021_2094_MOESM5_ESM.xlsx-TSG_GBM_hyperDMR_Overlaps-List_of_TSGs_with_GBM_hyperDMR_in_either_Promoter_and_or_Active_Enhancer_Aliases_Substituted_when_Needed
Caption: examined distal DMRs near TSGs. Hypermethylation in promoters and/or active enhancers was found in **3**  Supplementary Data 3

Paper: PMC8140130
